Paper: PMC12038948
Gene lists read by software from the paper's tables and supplementary files (Rummagene). Names were converted to human gene symbols, whatever the organism studied; row order is not kept.

Column: 13073_2025_1469_MOESM4_ESM.xlsx-RSGs-Unnamed_3
Genes (1412): PRR16, SLCO1C1, CALY, SNRPN, ILRUN, ETFB, VWA1, EPHA6, RALGAPA1, RPL35A, RPS12, ARAP1, DNM1, SH3RF2, SLC14A1, LRTM2, DNER, KIF3A, TMED7, BCAN, CECR2, ASIC4, SCN4B, SLC7A10, ZNF521, ENC1, SSBP3, MAGED2, TANC1, DPYD, FGF14, MYO1D, GABRB2, PLCL1, KCTD8, ZNF483, GNG3, ABI1, MTX2, CALM3, FHIT, RPLP2, ANO3, PAK5, PLAAT3, ADAM23, NDST3, SRCIN1, TAC1, WASL, SUB1, KCTD1, ABCB7, TPD52, BEND5, KCNH4, INPP4B, LYPD6, GREB1L, GABARAP, GABARAPL1, PFKP, PPFIA2, COX5A, SYN3, PPA1, CA12, TRA2A, MOAP1, MDGA2, SEPTIN9, TMEM127, CSMD1, HS3ST4, GULP1, NRXN3, RAMP1, EPB41L4A, SERPINE2, GJB1, DACH1, RAB3A, ATP8A2, ZNF429, ERBB4, SEL1L3, PCMT1, GRK5, NLGN1, ITPR2, OMG, ALOX5AP, NDUFB7, SELENOS, CPLANE1, EDF1, GPR158, GLDN, HPCA, KIF26B, ADAMTS17, UNC13C, GRM7, RIMS3, TLE4, CUX2, LAMP2, MTSS2, TMEM201, MCU, RPS14, SNU13, CNTNAP5, DEXI, ATP4A, SCN1B, OXCT1, THRAP3, CBR1, PVALB, PATJ, MAGI2, ATP5F1C, ARHGEF3, JAM2, B4GALT6, ABHD6, RGS4, ERC2, TIMP4, PDE1A, FKBP4, RPL7, PDE7B, RPSA, CPEB1, SPCS2, FEZ2, EIF4A2, ETV1, PPP1R7, SIPA1L3, KCNC1, CXCL14, DUSP10, SMDT1, CACNA1D, FAM181B, PRPF31, SLC38A1, RAB11A, RPL8, KCND3, RAP1GAP2, NDUFV3, TRPM3, AK5, DHCR24, TRIM67, CX3CL1, PGAP1, FBXL7, BLCAP, ZIC1, GATA3, SLC24A4, TCEAL7, WDR83OS, CCDC3, OLFM3, TIMP3, SLC20A1, B3GALNT1, SSR3, KCNJ6, CLTC, TPPP3, RAP1GAP, PHIP, RPS28, YWHAE, SLIT1, ATP5PF, PDIA6, TMA7, RNF141, CAPS2, OAZ2, TAGLN3, SYNE2, DLG2, CYLD, SORCS2, PEA15, CERS5, FAM184A, TSHZ1, GPR155, QPCT, LRFN5, BRINP2, SNRPD2, PITPNM1, ATP5PD, DCC, PLCL2, CDH18, AKAP5, UQCRQ, VSTM2L, GHITM, COX4I1, TUBB3, ANKRD33B, STAG1, PRNP, DNAJC24, HSPE1, SLC35F3, SLC39A11, EML1, SYNJ1, GPHN, IDS, SMYD3, PRKCE, RPL36, PCBD1, MT3, EIF2B3, NFE2L1, CACNA2D3, ZNF609, MME, NAV3, NUDT16, ALK, ATP6V1A, SCG2, CYP46A1, GCN1, NYAP2, TMEM14A, SYN2, FAIM2, ELOB, MAL, HYPK, PENK, HS3ST1, FXYD1, NETO1, ZNF423, SHISA4, NDN, HMGCS1, EXPH5, RPL6, FEZ1, HECW1, LMO7, NETO2, NGRN, ACLY, CTXN1, STAC2, MIEN1, GUCY1A2, PAX3, GRM1, XPR1, TRIM9, LRP1, RPL32, FBXO44, HSPA8, GSTO1, CORO2A, CHST2, SCD5, KCNH8, TTC3, ARL15, NRP1, MT1E, FLNB, CDC42EP4, TIAM1, PKD2, CPNE9, RARB, RERG, ATP2A2, GPR22, COX6B1, ATP2B2, GABRD, TRIB2, ATP5MC3, EEF1B2, PBXIP1, METTL9, APOE, OTUD7A, FSTL1, ZFYVE21, XIRP2, MEGF9, NEGR1, MAP4, EIF1B, CLSTN1, SCG3, CRYAB, HCFC1R1, VDAC2, JTB, GRIN2C, LYPD6B, MLLT11, DMTF1, PRKCG, GAP43, OSBPL6, CTNNAL1, PLCB1, ATP5F1D, CNTN5, DNAJA1, SST, DPP6, FANCC, RPS7, FTH1, EML5, TFAP2B, BNIP3, DLGAP1, MAP1B, TECR, FARS2, ZNF638, RDH11, UBB, PLCB4, RPL10A, HSP90AA1, REV3L, MRPS21, EFR3B, TNR, LRRC32, SNCB, KCNAB3, CASQ2, CHGB, NOS1AP, JAKMIP1, SELENOK, SLC22A17, SYT9, CBLN4, COPS7A, UBE2D1, PIK3C2A, ISOC1, SYNJ2, ATP5MG, GABBR2, PCSK1N, KLHL13, NECTIN1, MAP7D2, C1QC, GRM8, LMO3, ADCY5, RABGAP1L, ARAP2, SUSD4, IMMP2L, RPLP1, ING3, CHIC1, KHDRBS2, CDC5L, MGAT5B, DPP10, KCNJ10, H3-5, RPL7A, SPARCL1, NDUFB2, ITM2C, KCNAB1, RGS6, WLS, SYNE1, MSRB3, FXYD5, RTL8C, GLRA2, IL1RAPL1, SERPINA1, CXXC5, ATP5F1A, RPS29, CACNG3, SLC25A4, DDN, ACTR3, TSPAN3, USP3, PLPPR5, SEMA3A, NEUROD2, SORCS1, TBC1D24, NRG1, GPRIN3, IGFBP7, HTRA1, STMN3, SHISA6, ZCCHC12, BMAL1, FBXW8, KCNJ3, RAB6A, GHR, ELOVL5, RACK1, SMARCA1, STMN1, BICD1, NEDD4L, PSAP, GUCY1A1, PDE10A, ATP6AP1, BCL11B, GALNT7, FKBP1A, ABLIM3, NKX6-2, NSG2, ANXA6, DST, PRKCZ, DOK6, TMX1, PDHX, INSYN1, ARHGAP10, NR2F2, RPL13A, ADORA2B, TMEM147, MAST3, SORCS3, NKAIN4, SPTBN1, ITM2B, MARCKSL1, ADAM11, ARPP21, DSTN, CD74, NDUFB5, DCXR, SRP14, ME1, CPLX3, NMNAT2, RAN, DOCK3, SESTD1, VPS13C, SEC11C, HERC4, GLIS3, QKI, BEX1, RPL28, WASF1, SSBP2, PCDH19, CCNI, NAP1L5, AOPEP, SHF, MSMO1, LCAT, CRTAM, RHOA, RGS16, TMEM35A, STMN4, C1QB, RHBDD2, DPY19L3, NAP1L2, RIMKLB, BIRC6, GAPDH, EMC7, RABL6, RIMS2, SERINC1, CLMP, JUN, KCNK1, TOX2, PMP2, BCAT2, ACBD7, HDAC9, ADGRG1, EID1, AP1S1, PPP2R1A, VDAC1, MEF2A, TSC22D1, ELMOD1, INSIG1, RPL26, CYCS, SLC20A2, SLC13A3, FAU, NDUFB4, TCAF1, RPS3, RPS27A, RPL24, HHIPL1, DCLK1, ALS2, AP3M2, MIMS2, EMID1, ARHGAP26, RPS8, ATP6V0E1, NACA, AP2M1, PPFIA4, MTPN, NSMF, PPP1R16B, NMT2, TMEM178B, RICTOR, ATP5IF1, DARS1, CACNA2D1, UBE2V2, YWHAB, MTSS1, PRKRIP1, KAZN, SEMA7A, ITM2A, DPF3, HMCN1, SKP1, ZNF385B, GABARAPL2, PNMA8A, DLGAP2, KCNC2, RPL13, PLPP3, RAP1GDS1, DDX17, SAMD5, CDH4, ATP6V1G1, ESRRG, COX7B, SEZ6, GRID2, ANK1, FABP7, CYC1, PRDX6, HSP90AB1, BEND6, JPT1, SPCS1, DDR1, SRRM3, TMEM176B, PTGDS, OSBPL5, PHB1, MINK1, PLEKHD1, SLC38A9, PREPL, CTNNA2, APBA2, PLA2R1, BAALC, NBEA, SLC17A6, PGRMC1, SERPINF1, LSAMP, ATP1A1, GJA1, PRSS55, DTNB, HSBP1, THRA, ADARB2, KCNQ3, AKT3, GRIP1, PRRC2B, HNRNPH2, GOLGA4, LRRC49, VSNL1, RPL27, NEFM, THY1, ATCAY, DNMT3A, ELOC, ACOT7, RBFOX3, IMPA1, UNC13A, NDUFB9, ENTREP2, DLC1, LMO1, PPP4R4, KIAA0513, POU6F2, TMEM14B, KIAA1549, CDC40, SPARC, COCH, ECM2, CD38, ABAT, PPP1R1B, HMGCR, ALDOC, CACYBP, FOXO3, MAPK1, GNAI2, PPM1H, DSCAML1, CALB1, PGK1, MYT1L, RALYL, CA4, SLC25A22, PTGER3, TXNIP, CD59, GALNT9, MYO5A, CD9, TMEM100, CNIH3, PAK1, CNR1, DPH2, SVEP1, SGK1, MAPK9, ARL2, SLC17A7, ANKRD24, DOK5, ANK3, NRSN2, PRSS12, MRTFB, GABBR1, RPS16, SLC24A2, NDUFS3, ARHGEF10L, SLIRP, C1QL3, ZNF43, ALDOA, HSD17B12, DHRS7, TSHZ3, RAPGEF1, PDZRN3, TRIL, OSBP2, CHN2, WIF1, DYNC1I1, MINDY2, RPL30, SORBS2, RBFOX1, ARHGAP31, NRN1, GRIA4, PRDX1, ST6GALNAC5, GABRA6, ANXA1, RGMA, PRPS1, SCARB1, ATP6AP2, ATP5ME, CBLN1, ATP1B1, WIPF3, HINT1, RUNX2, ZBTB46, MOXD1, COX5B, GPR149, BMERB1, HPRT1, MTCL1, GALNT14, TOMM70, VCAN, AQP4, CPEB4, TGOLN2, NAPB, TOMM7, RELL2, NFIA, RPL22, ASTN2, KIAA1549L, GIT2, CUX1, SCAI, ADCYAP1R1, NAP1L1, RPL12, PTPRK, THSD7B, PXN, FMN1, RPL15, SGSM1, NRGN, GNAL, RAB31, MYO9A, CDKL1, CTSD, BDH2, TRERF1, B4GALNT3, RPL17, PTPRN2, SV2C, YJEFN3, GSN, RPS6KA5, DMTN, TANC2, COL26A1, MYL12A, IGFBP5, CLU, RNF11, ARL6, RGS9, FRMD3, HRH3, KIF1A, STMN2, SAMTOR, HCN4, CETN2, UBA52, NDUFA8, PER1, ZFPM2, CACNB4, ATP1A3, DEK, EFNA5, TUBB2B, ZFYVE28, CDC42, LONRF2, TUBA1B, TMCC1, CMAS, GPX4, SLMAP, ACTG1, PALM2AKAP2, TMEM266, TUBB, SLC44A2, SLC25A10, DENND1A, STRBP, SF3B1, PPP1R14A, SCAMP5, TMSB10, GSTT2B, C6, TMEM120B, SNTG1, KCNB1, NIPAL3, MBD3, PTPN5, MGLL, ARHGEF2, ME2, NTS, CDK8, SLURP2, NAV2, GRIN2A, SNTG2, RNF103, TMEM50B, MAPK4, NDFIP1, PRKAB1, ERC1, MEIS2, ROBO1, CD200, NLK, CCDC88C, PIK3R3, SLC9A1, PPP1R17, STAMBPL1, MYL6, LUC7L3, ITFG2, AGBL1, DPH6, SEMA6D, MTRF1L, SOX8, MACF1, CBLN3, SGIP1, SGCZ, NAT14, PTPN3, LINGO3, JMJD1C, MGST3, CD81, RAB4A, LIMS2, SHOX2, MICAL2, RPS9, TMEM178A, PLLP, SMAD3, CD82, PCNX2, GNG2, PDCD5, ZNF385C, CLDN5, AGT, UNC80, PDZRN4, ANGPTL4, MAP3K9, KCNK2, SLC2A1, TMTC1, PEG3, ADGRA1, ADGRB3, RPS26, LRCH1, CAMK2B, TST, CDH6, SCRG1, DCLK2, IVNS1ABP, FKBP2, NME2, LDHA, RNASE1, CNTN6, MYCBP2, DGKI, ACTN2, MDH1, RASSF4, CACNA1B, CRIP2, MORF4L1, KCND2, UNC119, RPL5, UCHL1, ZIC4, FGF13, ATP5F1E, BCL2L13, HTR4, RXRG, PDE3A, H2AZ1, RAB6B, PHACTR2, SPOCK2, ATP5F1B, JAZF1, NGEF, ZBTB16, SPOCK1, SYNGR3, UQCRB, NDUFB10, LIN7A, HRH2, RPS2, UNC5C, PITPNC1, MAB21L1, ARL1, CMIP, PPP1R9A, GFRA2, CRTAC1, MARCHF4, SNX10, FAT3, OAZ1, CLVS2, MAGI1, VAV3, RIMS1, CACNG2, AARS1, NDRG4, SCN3B, PFKM, RBX1, GRIA1, LRFN2, PPP1R1A, AKR1C1, COX7A2, ARF3, TUSC3, WDFY3, ZMAT2, FRMPD4, TMEM41A, CADM4, HPSE2, GDI1, NTNG1, PALMD, PPFIA1, RPL10, RPL23A, DYNLT3, RIC8B, PJA2, PDE4D, C1QL1, LRPAP1, STK17A, PHACTR3, CNDP1, OLIG2, CHRNA7, KCNH1, MAP4K3, CACNB2, IDI1, SND1, PGM2L1, RPS11, DENND4A, RPL19, CKB, FABP3, SARAF, CALR, PMP22, GABRG2, NCDN, MEF2C, TAFA2, PGAP4, GRB2, APOD, REEP5, GDF1, HDAC4, PPP1CC, FAR2, RHOB, NDUFA5, CCBE1, PRKAR1A, KRT222, NDUFA2, ARHGAP6, SMOC2, B2M, RASD2, ATP6V1E1, ZC3H11A, TPI1, LAPTM4B, HIF1A, CAP1, CACNA1A, KCNH5, MDH2, HACD3, FTL, FRRS1L, PRKAR1B, RHEB, PBX1, ATP6V1D, MRPL34, EPHA3, PM20D2, ELOVL2, SLC8A1, GLUL, HOMER3, TAFA4, NDUFB8, CHGA, RPS24, ETV6, SEC62, HPCAL1, PKIA, SNCA, CD320, PTN, AP2S1, SVIP, SC5D, OGFRL1, ENO2, RSPO2, HSPA5, EPDR1, ATRNL1, ATP6V1B2, TLCD3B, MLLT3, CD63, ARPP19, PLEKHA5, S1PR1, USP47, NUDT21, USP5, PPP3CA, SDF2L1, ARMH4, YWHAG, PRDX2, MAGEH1, NR3C2, LRMDA, KANK4, HECTD4, SMPD3, SDC3, NDRG1, FRAS1, RSU1, CAMK2D, EDNRB, GSTP1, TM4SF1, RGCC, FOCAD, GNB5, RPS21, SRPX, RPS20, DYNC2H1, IGSF1, LHFPL6, SRGAP1, SNAP25, ADGRG6, SUCLA2, TENM2, PIN1, CCDC136, INPP5A, NDUFAF4, B4GAT1, CARNMT1, ZBTB18, SEZ6L2, HPCAL4, ERICH2, PPP2R2B, PKIB, PSMD12, APBA1, TSC22D4, TRMT9B, DCTN3, SCRN1, UBL5, CSMD3, NCALD, KCNQ5, CRYM, TESC, HSPB1, TPT1, CANX, CHL1, SH3GL2, EHD3, RBPMS, RAB37, ARF1, DLG4, DLG1, TSPAN12, EVA1C, CPE, VEGFA, RPL3, HSPH1, GPR37, TCF4, WRN, NPTN, INPP5F, ROMO1, PTPRF, PHYHD1, CADM3, GPR37L1, SLC6A11, PDLIM3, CCR1, NEFL, WWOX, RPS13, DGKB, TPBG, PTK2, CRTC1, KCNIP4, CNP, GSTM3, PDE1B, RPS5, RAP2A, NAALAD2, CLTA, CA10, CCSER2, COL4A2, TCF7L2, BRI3, YWHAZ, TTYH1, DUS2, VPS29, APPL2, ITGA2, PDZK1, RPL23, MIF, BSCL2, RELN, TPM3, RPS4X, NCOR2, COX8A, VDAC3, MZT2B, GNG7, KLHL2, GRM5, RPL9, MBOAT7, H2AZ2, PPIB, YWHAH, ERG28, MAPK3, ZBTB20, SYT12, RNF182, NTSR2, KIRREL3, NFKBIA, RABAC1, CIT, ZBTB7C, CRMP1, NDUFA1, SIPA1L1, SCAMP1, PRDX5, MAP1LC3A, ATP5MJ, TINF2, HS6ST3, SCN2A, BRINP3, TMEM130, KLK6, SYT2, MTUS2, MAPK10, NDUFAB1, TSPAN7, TF, GRM4, KIFC3, SNCG, CDIN1, SPMIP1, TRPM7, RPS15, EXOC2, MRFAP1, SOD1, TRHDE, SRP9, NDUFS7, LAMP5, LDLRAD4, NDUFC2, COX7C, ZDHHC22, CDK14, BRINP1, DGKH, NSF, QDPR, UGP2, SCG5, ARHGAP20, SSX2IP, SUMO3, COX6C, TMEM132D, MAST4, MAP2, GNAO1, PPP2R2C, ARL6IP5, TMEM59L, SPHKAP, NSD2, DRD2, SLC9A7, ADAMTS19, AGGF1, PLP1, CAMK4, SLC25A3, RPL18, CNTN4, PPM1L, RYR3, OTX2, RGS7, VXN, HSD17B11, BEX4, VOPP1, ENDOD1, OSBPL8, WDR17, MTCL2, CADPS2, AKAP12, PHACTR1, MMD, CFAP299, LPL, FADS2, SQLE, NKAIN2, RPS23, NOS1, ATP5PO, KCNMA1, PRDX3, ATP1B2, DYNLL2, ATP2B4, NUCKS1, RPS18, SLC6A1, EPB41L4B, ADGRV1, MMP24, MAML3, NEUROD1, SPP1, NDUFS2, COPS8, GUCY1B1, HERC1, STAT5B, DYNLL1, NDUFS6, GAS6, BLTP1, NAP1L3, GJB6, CHCHD10, CHRNA3, CPNE7, RSRC1, COMMD9, INA, MATN2, RNF38, IFT57, NPTX1, SPTB, DKK3, CA11, TMEM47, KALRN, HS3ST5, PSMA4, GOLGA1, GPATCH8, ROGDI, ENTPD3, CFL1, RPL37A, NTRK2, RHOBTB2, RCAN2, RPL27A, SNX3, SLC25A43, NKAIN3, LAPTM4A, ADK, SLIT2, CAMKK2, ARFGEF3, FSTL5, COXFA4, ZFAND3, CADM1, DENND2B, SCN2B, MYLIP, ASCL1, RORB, GABRG3, GSG1L, EPHB1, TMSB4X, TYROBP, CPLX2, LAMA3, PCP4, ATP5MC1, PKNOX2, RHBDL3, APLP2, CLDND1, PARK7, CAMK2A, SETBP1, MEIS3, CLIP1, TENM1, FKBP1B, LFNG, PPM1E, CNTN3, ST3GAL6, TMEM63C, IL16, ENPP5, ITGB1BP1

Column: 13073_2025_1469_MOESM5_ESM.xlsx-Age-related_DEGs-Unnamed_4
Genes (2339): SYN3, SSH2, TM4SF18, SPCS2, GPHN, RNF38, TMEM183A, RASA2, ENO2, PITPNC1, IMMP2L, TMBIM4, HERC4, SLC38A3, RPL19, OSBPL9, HIP1, ARL2, PCBP4, BRAF, PLEKHA6, POLR3G, NDUFA8, CLDN5, GRIA2, TCEAL1, TUBB4A, PDZK1, DAB1, SLC3A2, NTNG1, DGKG, CCT4, AFF3, LUC7L, RBMX, LMO4, WSB1, CHMP4B, SYNE2, MAP2K5, HSP90AB1, PON2, MDH1, SIK3, PRPF19, FBXL20, SFPQ, PSAP, ATP5F1D, EIF2B3, SASH1, MKKS, MAL, ANKRD12, ELF1, CPLANE1, PNISR, PCDH15, TERF2IP, PLAAT3, BIN1, RELN, PCDH7, INSR, BTG1, CANX, UBA52, SPRYD7, FTH1, SLC6A1, MARCKSL1, NDUFS4, BIRC6, CACNG3, CHP1, CNP, CPT1A, NRXN1, RBM6, MYO10, PRKAR1A, ADGRB3, SERBP1, CABP1, KDSR, ABLIM3, DPH2, PTAFR, ARMC1, MTUS2, RPS14, BTBD9, ATL1, CACNA1E, GABARAPL2, TLK1, MAGI1, SSR3, RICTOR, PPM1E, STXBP5L, ATP6V1D, EPS15L1, NAV2, SMYD3, PRKCB, RGS6, NELL2, GABRA2, DNAJA1, RIMS1, ANK2, NBEA, GPR22, SNCA, PXK, LRRC4C, XRN1, MRC1, MLLT11, UQCRB, ELOVL5, CDR2L, PTPRD, SLC2A1, SLC14A1, TTLL11, RPL35A, TRAK1, KIAA1549L, CRTAC1, IL1RAPL1, GLIS3, PLD3, TMEM94, MED13L, PCNX2, ACOT11, CRACDL, SLC17A7, MLLT3, RASSF4, HS3ST4, WBP2, OSBPL1A, ACSL3, SERPINI1, BCAS1, RPL5, SUB1, ANKRD28, LAMA3, WDR7, DRC11, NOL7, FAM193A, KALRN, SLC35F3, SLC8A1, PPFIA4, CACNA1B, ZEB2, MLF2, SEPTIN7, SENP5, BACH2, RNF130, PRKG1, SMARCA5, MTUS1, RNF141, ATP5MG, TFRC, PINK1, C1QBP, NGEF, PFKM, SOS1, HACD3, PVALB, INPP5F, METAP2, COX5A, ZMAT2, NYAP2, MED12L, SLC44A5, NSMCE2, PCNX1, CLIC4, UBB, S1PR3, DNAJC7, IFT27, CREG1, HSPA1B, JAKMIP2, TEK, ATP6V1G2, SYNGR1, RERGL, TTR, GGT7, ADAMTS16, ARAP2, NTS, ELMOD1, PPP2R2B, DOCK1, MYH10, BNIP3L, MPC1, MAP6D1, MOBP, RTL8C, AK5, CCT8, S1PR1, PGAP1, RALYL, RFX7, SPRYD3, PLEKHA5, TMCO1, MAP1LC3A, RPL36, PTPMT1, TCAF1, CTSB, TRIL, SRARP, FAIM2, IKBKB, RPS21, EZR, RBPMS, RPS15, NDUFA2, C1QB, HSBP1, TMEM132B, EXOC4, COX7B, PLCB1, EIF4H, ITGA9, GHITM, DENND1A, PDK4, SLC32A1, MAP7, SNRPD2, ADAMTSL3, TPT1, TMEM47, UNC5C, RPL27A, PPP1R14A, DIP2A, ARL6IP5, CCDC88A, CTXN1, SERPINA3, SDC3, MAN1A2, ITPK1, PNMA2, LSAMP, SCN3A, DEGS1, CD200, RPS28, DAZAP2, EIF4EBP3, ROBO1, CRYZ, RPS16, DYNLL1, SPARCL1, KIFAP3, TMEM100, ADAP2, TMTC2, TMEM87A, PRKDC, DYNLL2, LAIR1, KIF1A, ATP6V0A1, SH3BP5, MIF, ASH1L, SOX8, EXOC1, CDK8, DOCK10, SCMH1, EPB41, STAT1, YWHAG, PRPF8, PAPLN, FOCAD, TSPYL1, OLFM1, JMJD1C, SLIT2, DBI, SKP1, GSN, AAMP, MGST3, CYCS, NUCKS1, ATP6V1G1, PHIP, FSTL4, TPPP3, SCAMP5, UBR3, KMT2C, PARP6, KCNB2, EP300, NAALAD2, P2RY13, ITGA2, NR3C2, KIAA1328, ABHD2, GCC2, SNAP25, RAMP1, TJP1, ZNRF3, HRH2, BDP1, PHLPP1, HECTD4, NFE2L2, ATRNL1, BLOC1S6, MLLT10, PRKCZ, PCSK1N, ETV1, SYT4, KIAA1217, UTY, TIMP3, QTMAN, SARAF, FA2H, CNTNAP2, CBLN4, AP3M2, ST8SIA5, PTPN11, GABRG2, ZMAT4, EFR3B, SMG1, DIP2B, ARHGAP23, CCNH, MT3, RDX, PCBP1, KIAA1549, HPGDS, TFDP2, DDOST, TENM1, TINF2, PHF21A, DDR1, ARL15, GPR37, EHD3, PCDHAC2, UNC13A, SAP18, ITGA7, GADD45GIP1, ATP5ME, DNAJA2, SNX3, PEA15, PARK7, NKAIN4, RASD2, RNMT, NAPA, ATP2B1, SLC1A2, SERPINE2, MTCH1, NRSN1, GNG3, S100A6, KCND3, ZSWIM6, EEF1A1, ARGLU1, PIK3R5, ZC3H7B, COX4I1, COPG2, NDUFB2, DNA2, TANC2, RIMBP2, PAQR8, RBM26, NME2, KDM2A, ELOA, TMTC1, CHMP2B, GDAP1, CTTNBP2, EIF5, SLC22A6, TBR1, TMEM123, COXFA4, CAP2, CEP104, ASCL1, DDIT4, ITSN2, PRELP, CHN2, SORBS2, RPS8, TRHDE, QKI, SCD, SLAIN1, DIAPH2, GPR34, AHSA1, DCC, SLC5A11, RACK1, CAP1, RTN1, NDUFAF3, TNRC18, H2AZ1, VSNL1, CUX1, STUB1, DLD, KCNN2, SOX5, GTF2I, ITM2C, TSC22D4, NSG1, CAMK1D, LNX1, MIDN, MRPS21, KANSL1L, RPL15, AKR1C1, ARFGEF3, NELL1, GJA1, SRRM3, TCEAL2, CLSTN3, SRSF11, KDM3B, TPD52, ZFP36L1, SIGLEC5, PLEKHH1, DMXL1, TMED10, SQSTM1, RFX3, ARPC3, GOLGA4, ZBTB18, KIF1B, POGZ, NDUFB5, HSP90AA1, SV2B, CFAP299, VPS8, PACRG, MTRF1L, EIF1AX, HTR1E, FERMT2, TTYH2, RUNX2, HYCC2, MAP2, RPL13A, SHISA9, HSPB1, RPS7, HSP90B1, NEK1, GOLGA7, HPCA, PTCHD4, CD82, FTO, GET1, COBL, CHD5, PRR14L, SLC22A17, ELMOD3, PHYHIP, UTRN, FNBP4, NEUROD6, RGS16, TCEAL5, HERC1, PPT1, PPP1R21, DAZAP1, NPTN, RPS27A, BMPR2, THADA, OPCML, SEZ6L2, SGIP1, HCN1, EXOC6B, RAB3A, NAP1L5, CADM4, NES, ENDOD1, SBDS, AHCYL2, CACNA1D, UGGT2, PAK5, PTK2, UBR1, NCOA1, CD63, MRTFB, ZC3H15, PDLIM5, MBP, DNASE2, KIF5C, LHFPL6, CRIM1, PTPRM, ATP5MC2, ARHGEF7, S1PR5, WDR70, BBX, TCP1, HIPK2, OLFM2, UGP2, ERBB4, RIMS2, SCRG1, MAP4, BMERB1, ZNF280D, ZNF385B, NEFH, RPL4, ATCAY, CRMP1, AGGF1, RTTN, PHAX, EPM2AIP1, RGS14, NDUFS3, CSDE1, PYGM, NDUFB7, PEG3, BEX4, SVIP, SOD1, DYNC1LI2, GALNT16, IK, ADARB2, ARPP19, ANLN, HECTD2, RPRD2, UBL5, DENND5A, CFAP43, SPTBN1, ALDOA, PCSK1, ADGRG6, AKAP8L, ZSWIM8, CEP112, DSCAM, PIGH, LGI3, FRY, DOCK3, RYR3, RPS29, C1QTNF1, NUAK1, PGAP4, SPON1, EWSR1, ATP1A2, LMO1, AKT3, APP, TMEFF2, SHANK1, NCAPD3, CUX2, SPOCK3, DDX3Y, SLC25A3, PTN, NDN, HNRNPK, CASK, NDUFB4, SLC1A3, ASIC2, GRIN3A, PALM, NUDC, AQP4, POU6F2, DOCK7, KANSL1, TMEM117, FADS1, RPLP1, NENF, MICAL3, SDF4, CST3, ID2, MCAM, CSPP1, KCNH1, ADAM22, CACNA2D3, PKNOX2, CELF2, RUNX1T1, SLC44A1, ATP6V1B2, NEFM, PI4KA, NAV1, H2AC6, CDC42BPA, PDHB, PCGF3, NFIA, RCAN2, DPYD, KCNH5, KLHL23, HBB, FAM133B, LAMTOR1, TMEM132D, SLC19A3, DBNDD2, NLGN1, DIRAS2, PSMB6, ERC2, MAPT, MRPL41, PDE3A, RPL28, FNIP2, MACF1, OMG, ATP5MC1, GALNT13, ARNT2, NCALD, CDC40, STARD9, PGM2L1, LCORL, GLRA3, S100B, PRKAG2, CMAS, PRKN, UVRAG, GPAM, EPB41L4A, OSBPL6, GRM7, TTC3, SLC25A11, BEND5, PPP3CA, TMEM14B, APBA2, CD81, SAT1, RASAL2, KCNMA1, SPOCK2, LYST, CCK, DTNA, RNF11, AP2M1, FERMT1, GNB1, KHDRBS1, SETD5, GRIA3, PCM1, FCHSD2, IGFBP5, EPHB1, APLP2, COX7C, SPIRE1, PLXDC2, FKBP1B, SEC11C, ATP6AP2, TENM3, UQCRQ, CDK5R1, AMD1, TUFM, MMD, PSMB7, SDCCAG8, SIRPB2, NSD3, PDE4B, ZC3H11A, MGLL, CTSL, GPM6A, GMDS, CCSER1, UCHL1, ARL8A, ATP6V1E1, SCHIP1, CALN1, CPEB3, FOS, PFDN4, EXOG, UBE2V2, GABRA1, TMEM120B, MRFAP1L1, USP34, GPC5, TMTC4, SLC36A4, NAXE, RASGRP3, AHNAK, SNN, ATXN2, MAL2, SHROOM4, FBXW7, MEF2C, RABAC1, VWA1, RPL24, XRCC5, INSIG1, IL6ST, CNTN2, WDFY4, TIAM1, CPLX2, HACL1, RBM5, SUGP2, MMP16, ATXN7L1, USP25, PAIP2, CX3CR1, UNC50, CRYAB, MCTP1, KRT222, CAVIN1, CALCOCO2, SRGN, MRPS6, KDM6A, NRCAM, CACNA2D1, CDC42, CHCHD10, WDR82, LAMTOR4, L3MBTL4, CDK14, OLIG2, MPEG1, RPS9, INTS10, GJB6, VPS13B, GSTM3, RBX1, TTYH1, HSPA9, EDNRB, GALNT17, AGPAT5, DRAP1, TAC1, WWOX, AASDHPPT, NPTX1, TP53BP1, SYP, ANXA5, RPL18, RAB11B, BCL11A, SPG11, RNF13, FOXO3, FAM177A1, CALB2, EBF1, TUB, DTD1, TMEM35A, BLTP1, RASD1, EPB41L4B, AGTPBP1, TUBA1B, CYP7B1, SULT4A1, FLT1, FAT3, GRIK1, ABHD16A, REPS1, PLIN3, SLC26A4, NEBL, MLH3, HCFC1R1, FAM107B, LMTK1, OTUD7A, RPL13, PLD1, SLU7, CA2, CEP192, DST, MLIP, ADIRF, NCAM2, BCAP31, PRKCA, RSRP1, PAK1, NCBP2, CRTC3, PPM1L, C1QC, JMJD6, CREG2, FSCN1, LRPAP1, SBF2, CHMP2A, CPLX1, ACADVL, VPS29, SOX4, IGFBP7, TIA1, CLSTN2, HEPACAM, LRSAM1, LDLRAD4, PATJ, ATP6V1A, HINT1, CNN3, GABRB2, CACNA1A, C5AR1, PNKD, ARAP1, C1QL1, AGAP1, ATP1B1, CDH13, SUPT3H, NDUFA1, H3-5, APBA1, SIRT2, GPM6B, APLP1, SYBU, GNPTG, KCTD16, HSPD1, CFD, ZSWIM5, GREB1L, SLC39A12, RGS7, RFTN2, CES1, PARD3B, HLF, SMPD1, SLC39A10, GJB1, RPL27, ST3GAL3, BICD1, CNDP1, SNX32, GNG11, DEPP1, FARP2, GRIN2A, CSMD1, NFE2L1, FHIT, NDUFA10, TULP4, PPIB, ERMN, DZIP3, CD38, UIMC1, PLEKHB1, PFDN5, UBE3C, TSPAN15, ADCY9, MYO9A, GRIN2B, LDB3, XYLT1, TCEAL4, SFRP1, TAGLN3, NALCN, MIMS2, SCAPER, FOXN3, SCN1B, MYL12A, TNR, PDAP1, SEPTIN5, PRKAR1B, VDAC3, ZBTB20, SAMD8, CFAP69, IDS, SAMTOR, RGS4, CD47, FRMPD4, MYCBP2, MRPL15, GAD2, LUZP2, GALNTL6, ELOC, FAM168A, LAMP1, RAB14, GALNT18, ARHGEF9, COPRS, TNRC6B, GFAP, SLC25A43, BRD8, SRGAP2, SDC4, ELMO1, FKBP2, NRDC, CLDN11, EIF4A2, PDE1C, COX7A2, TALDO1, LRFN5, NDUFV2, ATXN10, NMNAT2, SYT1, PHLDA1, DLX1, EIF1B, TRPM3, PNMA1, SLC39A11, NT5C2, FBXL7, SPNS2, DGKB, NTSR2, EMC7, WBP11, B3GALT2, SCN1A, GPATCH8, TMEM144, UBE2E2, HSPA5, MBD3, SH3TC2, ADCYAP1R1, RGCC, DCTN3, THY1, LAPTM4A, MED8, TCF12, ABHD17B, SLC7A10, ZFYVE16, USP11, NIN, CD74, NAV3, TMEM178B, NRGN, CACNA1C, GABRB3, CREBBP, TMEM125, ADK, OAT, ANO5, STAB1, ADCY2, CHGA, NME7, PECAM1, KHDRBS3, MERTK, PSMB4, CRTC1, PRDX5, LUC7L3, CC2D2A, GDE1, TMSB4X, MKLN1, NDUFC2, XRCC6, GNB2, ARHGAP22, ETFRF1, APOC1, GLUL, NAP1L3, STXBP5, FBXO11, LARGE1, PNRC2, KCND2, ABTB3, TRAPPC5, TBC1D24, ATRN, NLK, TRA2A, LMO3, MAOB, RNF187, BMP7, BHLHE40, MGA, IGSF11, GDI1, TMEM59L, TBCK, YJEFN3, RAMP2, ASCC3, CIT, KIF3A, PPP4R4, VXN, GRIK2, HNRNPC, GAP43, KAZN, PIK3R1, ASXL3, DNMT3A, NHERF1, PSPC1, PRKCI, VAV2, MSI2, TMEM50B, RPS6KA2, FRMD5, CALY, RPS3, TECR, NKX6-2, PNPLA8, MRPL51, FUT9, NDUFAB1, NHP2, B4GALNT3, HPSE2, N4BP2L1, NKAIN2, GPC6, SYPL1, NSD2, FBXL17, ANO3, SRRM2, AMPD2, DLGAP2, G3BP2, GOLGB1, CHRM3, RAP1GAP2, OAZ1, DLG2, CDH9, ADAM23, SNCG, PCDH9, AP2S1, MKRN1, ARF1, PCDH8, CETN2, RPL9, VPS54, FRYL, MAD1L1, GRIA1, CRIP1, MAML3, TBC1D5, SH3D19, FGF14, CPM, LAMP2, SCN2B, SUCO, AAK1, KCNQ3, ITFG2, RHOBTB3, KCTD12, TMSB10, ATP8A2, SLC25A4, XIRP2, REEP5, ARPP21, SELENOK, APC, KANK1, SHTN1, MCFD2, SRSF7, PRKD1, DSCAML1, CD46, RPSA, AKAP11, HPCAL4, MDH2, TAFA1, SMARCA2, PGP, EIF5B, GPBP1, NRG3, GAS6, WLS, RAB10, LEF1, WDR47, MYO16, TLE1, HIF1A, WIPI2, CTNNA2, SCN4B, CAMK4, TNRC6C, NTM, NDUFAF4, CWC15, BRINP1, GBP3, MICU1, MMP24, UBE3A, SERINC3, PJA2, TLN2, RAB31, NIPAL3, CFL2, SMOC1, CLCN3, MAPK8, WDR83OS, OPHN1, GRID2, ERC1, SLC39A7, RYR2, RDH5, MARK3, PPP1R3C, GPRC5B, RAPGEF4, RAP2A, KIF26B, NDEL1, PTPRN2, ZFC3H1, FAM135A, KLK6, ENSA, FMN1, NFX1, PCLO, PFKL, LDOC1, RPL37A, PCNP, PSMB1, CDC50A, TMEM106B, EML6, AGO3, MAP1B, OSBP2, MAP1A, SHPRH, PEX5L, SCD5, LMTK2, NDUFA5, KLF12, PHACTR1, FRAS1, GNAI2, ABR, SOBP, TPI1, RNF5, MTDH, INPP4A, CABLES1, SCN8A, RPAP2, UNC5B, CITED1, DIS3L2, NSG2, MATR3, GOT1, MTCL1, ASTN2, TUBA4A, NKTR, ASAP1, SPMIP1, RORB, BEX1, KIF13A, CDKN2D, PTPN5, WDFY3, MT1X, MED27, RAB2A, SNX29, PFKP, SNX10, NALF1, FNBP1, UBR5, DEGS2, PBX1, FADS2, ITPR1, ACAP2, GATM, MRPL34, SLCO1C1, PCSK2, ATP6AP1, RNPC3, TMX1, RBM25, PPP1CC, TREML1, PTPRK, EEF1B2, COPE, CACYBP, SPIDR, SRPX, BPTF, LAMA4, OGFRL1, ATP1B2, TSGA10, MRFAP1, UNC13C, EFHD1, HTATSF1, LRRC7, HSD17B12, GRM4, SRPK2, FANCC, ARL1, PLAC8, GABRG1, GIT2, CARMIL1, SNU13, CIAO2B, PGBD5, SEL1L, LFNG, BEX2, SCRN1, STMN2, HNRNPR, CCND1, CLU, UBR2, OCIAD1, UNC79, MAN1A1, KTN1, SLC20A1, SLC2A13, PRNP, MAP2K1, CERS5, TMEM50A, ENDOU, PSMA4, BACE1, PPA1, DDX24, PPP1R12B, GUCY1B1, RPL32, TTC7B, CNTNAP5, SAMD4A, NDST3, CLIP2, GSTP1, VPS13C, SEZ6L, PRXL2A, LRP1B, PPFIA2, SLC38A1, MAPK8IP3, PTPRR, PCP4, SWT1, DAG1, ADH5, NTRK3, JPT1, MDN1, ATP5IF1, RPN1, TF, DLC1, ZNF24, EVI5, PARP1, PDE4D, SNED1, PSMB5, CX3CL1, CHN1, ZFPM2, CADM2, BSCL2, FRZB, NDUFS6, PBXIP1, RPS24, TENM2, FAM171B, ST18, LHX2, KCNH8, EHBP1, LDB2, DCAF10, DUSP6, FAF1, RAB11A, RPL23, PTPRG, ZCCHC7, PRKCE, ACTG1, LMBRD1, IDH2, SLC38A9, PTGES3, SERPINA1, STMN4, RPS6KC1, EYS, INA, EIF4G2, JTB, GAPDH, ARL8B, CTNND2, ZSCAN18, ABLIM2, TOMM7, KCNJ3, HTT, NFASC, KCNJ6, MFGE8, ANAPC11, TCF4, RRAGA, THRA, ANO4, CA10, PCDH17, FAM131A, RHOB, PRDX1, NID1, WASL, KCNT2, HDAC11, SYT5, UBE2V1, U2SURP, ATG7, PIGY, ADAMTS17, RUFY2, SYN2, HLCS, ATXN1, CNTN1, MAP9, PCYOX1, VMO1, RAD23A, CALR, CDH12, APOE, ABLIM1, ATP9B, TUBB, MVB12B, RHOG, CCNI, CFAP36, MID1IP1, PNMA8A, STRBP, LRRFIP1, PTTG1IP, DPH6, EMP2, DNER, SARS1, DNAH6, PRSS55, RALGPS1, DHRS7, MAML2, APOL2, NPEPPS, STK32A, NRN1, RAB18, CXCL12, SETBP1, GDF1, WDR17, CLDN10, SNRPD3, DLGAP1, NCOA7, PDIA3, POLR2I, RAB39B, NXPH1, CACNB2, SHF, ATG13, SPARC, RANBP1, PPP6R2, MTSS1, TRIB2, WDPCP, ELOB, SUSD4, SMARCA4, ARHGAP44, SECISBP2L, VDAC1, ANK1, ZFAND3, SPTAN1, GAD1, CDON, SRGAP3, SEM1, SCAF11, RBFOX2, BRK1, SOX9, TECPR2, CADPS2, YWHAB, ARHGAP5, SMARCC1, TLR4, TKT, AKR1B10, RETREG2, PPP1R1A, NTRK2, CNOT10, CCT3, VPS35L, SNTG2, PHB1, FXYD6, FXYD1, RPL7A, PTGDS, NDRG4, KCTD17, VDAC2, PTK2B, YWHAH, PIK3IP1, CFDP1, CBR1, SIPA1L3, SNAP91, RNASE1, TANGO6, SREBF2, ERBB3, MX1, ATP5PF, PAQR4, RPL17, GAS7, ZNF451, CD320, TNIK, CLIP4, NAPG, TXN2, STXBP1, PSMA7, SULT1C4, PIP4K2A, SHISA6, KCNJ10, CHSY3, ARHGEF2, IFI27, SCN3B, ABCC5, PHLDB1, CYFIP2, LPL, CAPZA2, SYNE1, PLXNA4, STAG1, NDUFS7, PIN1, SEL1L3, ZNF429, FABP7, EIF2S2, DCLK2, SDCBP, JAM2, TRIM13, ST7, TGOLN2, ALDOC, PCDHGB5, ARMC2, CDKAL1, RPS4Y1, CAMK2D, SLITRK2, TMX4, AHCYL1, LRBA, SRRM4, GLO1, OLFM3, PSMC5, PPP1R1B, RPS13, TOGARAM1, BAG3, BRINP3, MAPK4, GLCCI1, REEP3, FRMD4B, SPOCK1, SV2A, CLDND1, PPP3CB, DNM1, SELENOS, DOCK5, COL9A1, RHOA, POMP, RPL30, MAPK10, ATP2B2, MCF2L2, EFEMP1, NDRG2, ATXN7L3B, ENPP2, ROBO2, SNTG1, CFL1, SPP1, TMED7, NF1, CNTN5, ATP6V0D1, PMP22, AKAP13, ISCU, FRMD4A, MFN1, SYT11, PTPRT, RBMS3, SGK1, PSMD2, RHEB, ALK, PODXL, TRPM7, SAE1, TUBB2B, MAPK14, TIGAR, PTPRS, SLC6A8, CLASP2, SRP14, MESD, HNRNPD, CNTNAP4, ISCA1, LITAF, MAP4K3, ROMO1, EFNA5, DNM3, ADGRL2, CLASP1, NUDT3, COX8A, ZBTB16, TTC14, PDIA6, ATP5PB, CHGB, ADORA2B, SLC6A11, RPL7, NOLC1, WASF2, LRCH3, RAPGEF5, PRDX2, QDPR, GSTO1, SUMO1, MOG, EDF1, RPL10, MEIS2, MAF, KIF6, SRP9, KIT, RSL1D1, EIF3J, RHBDF2, CAMK2A, THRB, CERS2, ADGRV1, AUTS2, APBB2, ATP5F1C, KSR2, APCDD1, ARHGAP21, NAPB, PTP4A2, CD164, TMEM130, DDX1, CXXC5, DGKI, NCOR2, ARHGAP1, RAD21, GNA13, SLC25A13, MYORG, ACBD7, ATP5F1B, HDAC9, SLC12A2, ANKS1B, LAPTM4B, HECW2, GRID1, CSMD3, CLTC, APOD, DKK3, ZFYVE28, GABRD, LIMCH1, CDH18, RAPGEF2, TRERF1, CLIP3, ITPR2, RPLP2, ATP1A1, ATP5F1A, RBFOX1, GPX4, RERE, FKBP4, PSMC1, CAMK2B, CAPZB, UBASH3B, BNIP3, PCMT1, CCDC47, SYNJ1, ST7L, TBXAS1, LIPA, CNTN3, SEPTIN8, PLP1, CSTB, PRDX3, PRRT2, SUPT16H, PGK1, NUCLEOLIN, STMN1, KHDRBS2, IPO9, FAM107A, MTPN, RABGAP1L, SCLT1, GSTM5, IP6K1, ADGRL1, FKBP1A, CELF1, F3, TMEM151A, UBE2D3, SHANK2, TTC28, FSTL5, ANKRD30A, EEIG1, GRN, RTN3, ARID1B, ANK3, APMAP, PENK, TXNIP, CD22, R3HDM1, CTDSPL, AGT, WDR13, ETFB, NDFIP1, UBN2, CELF4, SNRNP70, PLPP3, HPRT1, CEMIP, ABCA2, MDGA2, HDLBP, POSTN, EML5, MAST4, ACTN1, NEDD4L, PTBP2, PPP2R2C, NDUFB10, KDM4C, CDH4, COL4A5, ENO1, ZNF638, PDZD2, ARHGAP26, SST, CHD7, PPP1R17, DOCK9, TCEA1, ANXA1, YWHAZ, PDE1A, AOAH, SFSWAP, PIK3R2, MAP4K4, EXOC2, SORCS1, UNC5D, MX2, ST6GALNAC3, RPS20, RDH11, DPP10, BOD1L1, PGRMC1, SH3RF1, GRIA4, VEGFA, RABGAP1, COX6B1, AHI1, TTN, CACNB4, CADM1, CAMKK2, EXT1, PAMR1, MBD5, MYL6, NPAS3, VTI1A, MYO1D, CYC1, CALM3, HYPK, TRMT112, TRIM9, COL5A3, WRN, PDP1, PRUNE2, RPL6, TRIO, NRP1, CAMK2N1, NACA, PRDX6, ARHGAP35, RNF220, AP1S1, SCARB2, SIPA1L1, EPHA6, SH3GL3, LRP1, MORF4L1, CNTN4, OXR1, DHCR24, SOD2, GRM1, INTU, MOXD1, ZBTB35, SLC4A4, SLC8A2, CDKN1B, PLLP, NAP1L2, USP9Y, SF3B6, TUT4, ADGRL3, SCG2, NEGR1, SCG5, COX17, MEA1, DMD, RILPL1, TTC17, RTN4, SSBP2, TMBIM1, HCK, MAN2A1, CAMTA1, PPP2R1A, ZNF365, HPF1, UCHL5, CPE, HNRNPA2B1, CRYM, XPC, CHD2, DDX17, SLIRP, R3HDM2, ARHGEF3, PPFIBP1, PSMD4, BOK, SIDT1, KCNH7, SPINT2, PSD3, ANKRD17, MT1E, HTRA1, RYR1, B4GAT1, DNAJB2, PARP8, SCG3, TYROBP, PDZRN4, AFF4, RPS26, BRINP2, ATF4, GRIP1, TMEM147, TOMM20, NEFL, PRICKLE2, PER1, ITGB1BP1, CTNNA3, AARS1, ACACB, BCAS3, MYO5A, PARM1, CAMKK1, MEF2A, CKB, PTGER3, RASSF2, CAMK2G, PTPN13, PDE10A, UGT8, TM4SF1, NCKAP1L, SGTB, BCAN, RPS23, ENC1, RPL22, SLIT3, TSPAN3, NUDT4, NSF, HSPH1, GRB2, LDHA, ITM2B, TOM1L2, KCNIP4, MOAP1, NFAT5, PRKCSH, ZMYND8, ZEB1, EDIL3, ATP5PO, SOX6, RBFOX3, TMEM59, ESRRG, PSMA2, ADGRG1, HMGCS1, PBRM1, AMPH, AMER2, ME2, ZCCHC24, NGRN, CTSD, RASGRF2, RPL23A, ADGRL4, PLK2, IRS2, DMTF1, TBCB, SETD2, FBXO27, FGFR1, HIGD1B, TMBIM6, KPNB1, PDE8A, TUBB3, PKD2, TMEM108, ZNF43, CDC27, HSPA8, HPCAL1, SLC24A2, HECW1, PRPF31, RAB26, DLG1, ETNPPL, TNRC6A, SRI, MICAL2, ZNHIT1, RPS18, TSC22D1, PPP1R16B, DMAC1, C3, MON2, EIF4G3, CHKA, GABRB1, MYT1L, TAOK3, ASPH, DOCK4, RXFP1, ACYP2, COX6C, HSPE1, RALGAPA1, GRM3, MAGEH1, BZW1, MGP, ZC3H13, TMEM14A, AKAP6, TMED9, SNCB, NLGN4Y, MBTD1, NCDN, SLC4A10, HOPX, DPYSL5, NDUFA6, TMED4, COG5, FEZ1, PREPL, SCAMP1, ABHD3, CD9, TMED2, POLR2F, TMA7, ATP10A, ATP5PD, TMEM258, ID4, RNF216, GABBR2, SREBF1, DEK, SEC14L5, B2M, JUND, DYNC2H1, CNNM2, ABI2, FMN2, HS6ST3, TSPAN7, PRR16, RPS11, SLURP2, RNF150, ANKRD26, PAQR6, MTCL2, CSMD2, TCEAL7, VAMP3, ABHD18, BABAM2, XKR4, CSNK1G1, FAM13B, ACTR2, BLCAP, TNFRSF1B, ATP5MC3, MAGI2, ZRANB3, COX7A1, PMEPA1, GIGYF2, DTNB, TRPC4AP, MACROD2, YWHAE, PKIB, ABCA1, GPR37L1, HMGB1, PIK3R3, MT2A, UQCRC1, SRCIN1, ATP5F1E, ACTR3, ABCD4, AVL9, IL18, SPCS1, STMN3, DNAJB6, MTURN, NRXN3, FMNL2, NSD1, ARMC9, SGCZ, NETO2, BGN, GNAO1, SNRPN, SDC2, KCNQ5, BTBD8, DCLK1, CLTA, PHGDH, FER, CSRP1, GABARAP, TM2D1, COX5B, ABCB7, DENND4A, ZFAND5, GSTT2B, CNKSR2, RPN2, TNK2, PAFAH1B1, FAM3C, CYB5A, YEATS2, ZNF609, NDUFS2, MAP1LC3B, CADM3, TMEM63C, NLGN4X, GABARAPL1, CXCL14, KIRREL3, ECRG4, ATP1A3, MARK1, HIGD2A, CMTM5, WIF1, SCN2A, IGSF8, BAALC, NDUFB11, SLCO3A1, CARTPT, PCCA, SEC62, RASGEF1C, GABRG3, IFI6, OPALIN, DPP6, SCAI, SYT14, DSTN, OAZ2, RASA1, CAPS2, GRM5, PLCB2, ELOVL2, LAP3, NDUFA12, TAF7, CCT2, FTL, TRIM72, ZNF277, PHACTR3, OAF, NDUFB9, CHPT1, IKZF1, UNC80, ARID1A, TMEM9B, NARS1, APPL2, NIPSNAP2, CEP83, FAM184A, VPS53, NDUFB8, CDK13, HERC2, MLC1, AFAP1, SEC61A2, TAF15, SERINC1, KCNIP1, JAK1, UBE2D1, FAU, PHKB, ARIH2, RAN, AOPEP, UBL3, USP54, SMDT1, CNBP, RAB6B, STIP1, EPHA4, ATP5MJ, CNTN6, NDRG1, HMGN3, DYNLT3, MAPK8IP1, AKAP9, SORBS1, UBE2L3, RPL3, SH3BGRL2, PFDN6, EID1, GNAI1, RPL8, CD59, B3GAT1
